Gene lists read by software from the paper's tables and supplementary files (Rummagene). Names were converted to human gene symbols, whatever the organism studied; row order is not kept.

Genes (8): ANXA1, ANXA11, ANXA2, ANXA3, ANXA4, ANXA5, ANXA6, ANXA7
Column: v1.xml-TABLE_1-Annexin_isoform

Paper: PMC13519369
